Source: Rummagene, which extracts columns of genes from supplementary tables. Genes are given as human symbols even where the study used another organism, and not in the table's order.

Genes (167): ACTA1 ACTC1 ADAM19 ADCY6 ADRA2B AFP AJUBA AKAP13 ALB ALPK3 ANKRD1 ANKRD33B AQP1 ARID5A ARRDC4 ASTE1 ATCAY ATF3 B4GALNT3 BHLHE40 BIK BTBD19 BYSL C1QL1 CASZ1 CAVIN4 CECR2 CFC1 CKM CKMT2 CMYA5 COL21A1 COL7A1 COL9A2 COLQ COQ8A CREB5 CRYAB CSRP3 CXXC4 DAAM1 DBP DDX11 DES DNAH1 DNAJB5 DUSP8 EGLN1 EGLN3 ENTREP1 EPN3 ESM1 FAM171A2 FAM222A FGF5 FILIP1 FILIP1L FITM1 FLNA FLT1 FOSL2 G0S2 GJA5 H2AC6 HAMP HAND1 HBEGF HECTD4 HECW2 HK2 HSPA1A IFI44L IGSF9B IL1RAP INAFM2 ITGA10 ITLN1 IVNS1ABP JAK2 JPH1 JPH2 JUN KDM3A KY LENG8 LINGO1 LMO7 LMOD2 LYPD1 MAFK MAP2 MICAL3 MRAS MX1 MYBPC3 MYH7B MYO15B MYO18A MYO18B NECTIN1 NEXN NKX2-5 NPIPB5 NPPA NPPB NRAP NRTN NUAK1 PALS1 PCDH20 PEG10 PFKFB3 PFKFB4 PKP2 PLEC PLEKHA7 POFUT4 POPDC2 PPFIA4 PPM1K PPP1R1A PPP2R3A PRIMA1 PRKAA2 PTPN21 RASD1 RASL10A RBM20 RICTOR RNF213 RPL29 RPL36 RRAD SAMD4A SERPINA1 SERPINE1 SERPINI1 SFRP5 SLC2A1 SLC2A3 SLC35E4 SLMAP SMTNL2 SORBS2 SP6 SPDYE6 SRRM2 ST3GAL6 SULT1E1 SVIL SYNPO2L TAGLN TEF TIMP1 TMEM71 TNFRSF11B TNFRSF12A TRIB1 TRIM56 TRIM9 TSC22D1 TXNIP UNCX USP28 UVSSA XIRP1 XPO4
Column: Table3.xlsx-GFPvsS_day46-genes
Caption: Click here for additional data file

Genes (126): ACTC1 ADAM19 ADGRF5 ADRA2B ALB ALPK3 ANKRD1 APELA ARID5A ARRDC4 ATF3 B3GNT7 BHLHE40 C14orf180 C1QL1 CASZ1 CAVIN4 CD93 CFC1 CHST13 CHST15 COLEC10 COQ8A CREB5 CRYAA CRYBB1 DBP DNAJB5 DOK4 DUSP8 EGLN1 EGLN3 ENO3 ENTREP1 ESM1 FAM171A2 FAM222A FGF18 FGF5 FILIP1 FILIP1L FLT1 FNIP1 FOSL2 G0S2 GADD45G GATA5 GJA5 GPIHBP1 HAMP HAND1 HBEGF HDHD3 HIPK3 HK2 HSPA1A IGF2R INMT ITLN1 IVNS1ABP JAK2 JPH1 JPH2 KDM3A KIT LMOD2 LYPD1 NECTIN1 NEXN NKX2-5 NPIPA5 NPPB NR2F6 NRAP NRTN NUAK1 PCDH20 PEG10 PFKFB3 PFKFB4 PHACTR3 PKP2 PLCB2 PLEKHA7 POFUT4 POPDC2 PPP1R1A PPP1R3C PPP2R3A PRKAA2 PRMT2IP PSMG3 PTGS2 RAPGEF5 RASD1 RASL10A RRAD SAMD4A SCN3B SCNN1G SERPINE1 SFRP5 SLC2A1 SLC2A3 SLC34A2 SLMAP SMTNL2 SPDYE6 SPOCK2 SUSD2 SVIL SYNPO2L TBX18 TCAF2 THBS1 TNFRSF10D TNFRSF11B TNFRSF12A TRIM9 UNCX USP28 VLDLR XIRP1 XPO4 ZNF395 ZNF786
Column: Table3.xlsx-GFPvs9B_day46-genes
Caption: Click here for additional data file

Genes (1841): A2M A4GALT AACS AADAC AARS1 AASS ABAT ABCA1 ABCA3 ABCB4 ABCB9 ABCC5 ABCC6 ABHD15 ABI1 ABTB2 ACACA ACACB ACAT1 ACAT2 ACKR3 ACLY ACOT9 ACOX2 ACP3 ACSL1 ACSL4 ACTA1 ACTA2 ACTB ACTC1 ACTG1 ACTL8 ACTN2 ACTN4 ADAM19 ADAMTS14 ADAMTS19 ADAMTS20 ADAMTSL2 ADAMTSL5 ADARB1 ADCY1 ADCY6 ADCY7 ADD3 ADGRE5 ADORA1 ADPRHL1 AFP AGFG2 AGL AGO1 AGPAT5 AGRN AGT AIFM2 AJUBA AK2 AK4 AK7 AKAP13 AKAP3 AKAP6 AKAP8L ALAD ALDH5A1 ALDOA ALDOC ALKBH8 ALOX15 ALPK2 ALPK3 ALS2 AMD1 AMIGO1 AMIGO3 AMOTL2 AMY2B ANGPTL4 ANKEF1 ANKRD1 ANKRD12 ANKRD33B ANKRD34C ANKRD37 ANKRD9 ANKZF1 ANLN ANO5 ANO6 ANP32E ANXA3 AP3B2 AP5S1 APBB3 APELA APLN APLNR APOBEC3F APOBEC3G AQP3 ARFGEF3 ARG2 ARGLU1 ARHGAP11A ARHGAP23 ARHGAP31 ARHGAP32 ARHGAP45 ARHGEF17 ARHGEF2 ARHGEF7 ARID5A ARID5B ARK2C ARL2BP ARL4C ARL4D ARLN ARPC1B ARRDC2 ARRDC4 ARSI ARSJ ART3 ARVCF ASAH1 ASAP1 ASB11 ASB2 ASF1B ASPM ASPN ASRGL1 ATF3 ATF7IP ATP1A3 ATP1B2 ATP2A3 ATP2B4 ATP6V0A4 ATP6V0E2 ATP7B ATP8A1 ATP8B1 ATXN2 ATXN2L AURKB AUTS2 AVIL AZIN1 B3GNT2 B3GNT7 B4GALNT3 BACH1 BACH2 BAHCC1 BAZ1B BBS12 BBS4 BCDIN3D BCL2L11 BCR BDNF BEND5 BEX2 BGN BHLHE40 BHLHE41 BIRC5 BLM BMP4 BMPER BNIP3 BNIP3L BRCA1 BRCA2 BRINP3 BRIP1 BRME1 BROX BRPF3 BRSK1 BSDC1 BTF3 BTG1 BTN2A2 BTN3A1 BTN3A2 BUB1B BZW2 C10orf71 C11orf96 C19orf73 C1QL1 C1QTNF4 C1RL C1orf105 C1orf198 C1orf21 C2orf72 C3orf52 C5 C8orf58 CA11 CABLES2 CACFD1 CACNA1G CACNA2D2 CACYBP CALD1 CALR CAMK2D CAMKK1 CANX CAP2 CAPG CAPN12 CASP6 CASTOR2 CASZ1 CAV2 CAVIN1 CAVIN4 CBFA2T3 CBR1 CBX2 CBX6 CCBE1 CCDC110 CCDC141 CCDC157 CCDC183 CCDC184 CCDC50 CCDC87 CCDC88B CCKBR CCL2 CCN1 CCN2 CCN4 CCNA2 CCNB1 CCNB2 CCND3 CCNE1 CCNG2 CCNT2 CCNY CCSAP CD200 CD36 CD47 CD55 CD6 CDC14B CDC20 CDC25A CDC25B CDC42EP3 CDC42EP4 CDC42SE1 CDC6 CDC7 CDCA4 CDCA7 CDCA7L CDCA8 CDH2 CDH8 CDIPT CDK1 CDKN1B CDKN1C CDKN2AIP CDON CDT1 CEBPD CECR2 CELF1 CELF6 CELSR2 CEMIP CEND1 CENPA CENPF CENPT CENPU CEP120 CEP250 CEP95 CERS6 CES2 CFAP184 CFAP263 CFAP96 CFL2 CGREF1 CHAF1A CHAF1B CHDH CHEK1 CHKA CHMP4C CHRNA7 CHST1 CHST10 CHST11 CHST12 CHST6 CIART CILP CIRBP CITED2 CKAP2L CKB CLDN19 CLDN6 CLDN9 CLEC11A CLGN CLK1 CLK3 CLSPN CLVS1 CMC2 CMPK2 CMTM1 CMTM5 CMYA5 CNGA1 CNKSR3 CNN1 CNN2 CNOT11 CNTNAP2 COA7 COL19A1 COL1A1 COL21A1 COL4A1 COL4A2 COL4A4 COL6A3 COL7A1 COL9A1 COLQ COMMD10 COQ8A CORO2B COX20 COX6A2 COXFA4L2 CPA4 CPEB2 CPEB4 CPNE1 CPT1A CPT1C CRB2 CREB5 CREBRF CRELD2 CRIM1 CRTC1 CRY1 CRYAB CRYBG3 CRYZ CSDC2 CSF1 CSGALNACT2 CSMD1 CSRNP3 CSRP1 CSRP3 CTF1 CTSV CX3CL1 CX3CR1 CXCL8 CXXC4 CYB561 CYB561A3 CYB5R1 CYFIP2 CYP1B1 CYP26A1 CYP2J2 CYP4V2 CYP51A1 CYSLTR1 DAAM1 DAGLA DAPK3 DARS1 DBNDD1 DCAF8 DCBLD2 DCN DCPH1 DCTPP1 DCUN1D2 DDAH1 DDB2 DDX11 DDX17 DDX23 DDX3Y DDX41 DDX60 DENND3 DENND4B DENND5A DERL3 DES DGKH DGKI DHCR24 DHCR7 DHFR DHFR2 DHRS11 DHRS9 DHX57 DIAPH3 DLC1 DLGAP5 DLK1 DLK2 DNAAF3 DNAAF9 DNAH11 DNAJA4 DNAJB11 DNAJB2 DNAJB5 DNAJC25 DNAJC3 DNHD1 DNM1 DNMT1 DNMT3B DOK4 DOLK DOP1A DPM3 DPP10 DPP3 DPY19L2 DPYSL2 DPYSL4 DPYSL5 DSC1 DSCC1 DSEL DSN1 DTL DTNA DTX3L DUSP1 DUSP10 DUSP16 DUSP3 DUSP4 DUSP5 DUSP6 DUSP8 DYNC1I1 DYNC2I1 E2F1 E2F2 EBP ECEL1 EDAR EDN1 EEF1A2 EEIG1 EEPD1 EFCC1 EGFR EGLN1 EGLN3 EGR1 EGR2 EGR3 EID2B EIF2AK3 EIF3E EIF5B ELK3 ELOVL6 EMILIN3 ENO1 ENO2 ENPP5 ENTPD6 ENTPD7 ENTREP1 EPDR1 EPG5 EPHA2 EPHB2 EPHX3 EPM2AIP1 EPN3 EPPK1 EPS15 ERCC4 ERCC5 ERF ERG28 ERO1A ERRFI1 ESPL1 ETNPPL ETV1 ETV5 EVA1B EXD3 EXO1 EXO5 EXOC3L4 EXPH5 EXT1 F10 F11R FADS1 FADS2 FAM110C FAM111B FAM153A FAM162A FAM167A FAM169A FAM193B FAM216A FAM219A FAM222A FAM53B FAM78A FAM81A FANCG FANCL FAP FASN FASTKD5 FBN2 FBXL15 FBXL18 FBXO2 FBXO46 FBXW9 FCHO2 FDFT1 FDPS FDXR FECH FEM1C FEN1 FER1L5 FERMT2 FES FGF11 FGF12 FGF18 FGF5 FGF7 FGFR1 FGFR1OP2 FHIP1A FHL1 FHL2 FHOD3 FIBCD1 FILIP1 FLI1 FLNA FLNB FLOT2 FLT1 FMN1 FN1 FNDC1 FNDC5 FOS FOSB FOSL2 FOXO6 FOXRED2 FRAT1 FRMD3 FRMD4B FRMD6 FRZB FSCN2 FSD1 FSD2 FSTL3 FURIN FXR1 FXYD1 FZD4 FZD8 G0S2 G6PD GAB1 GABRA4 GABRE GADD45A GADD45B GADD45G GAL3ST4 GALK1 GALNT12 GALNT18 GALNT6 GAS2L1 GAS2L3 GATA5 GATA6 GBA2 GBE1 GBP1 GBP2 GBP4 GCNT2 GCOM1 GDF15 GDF2 GDF6 GDI1 GDPD2 GEM GINS1 GINS3 GINS4 GIPR GJA5 GLRX GM2A GMNN GMPPB GNAL GNS GOLGA2 GOLGA6L9 GOLGA8A GOLGA8B GOLIM4 GORAB GPAM GPBAR1 GPD1L GPER1 GPR137C GPR17 GRHL2 GRM2 GSDMB GTPBP2 GTSE1 GYG1 GYS1 H2AC15 H2BC21 HABP2 HAMP HAND1 HAND2 HAUS1 HBEGF HCRT HDAC5 HDAC7 HDAC9 HDDC3 HEATR3 HEATR5B HECW2 HELZ HERPUD1 HES6 HEXIM1 HEY1 HEYL HIF1A HILPDA HINT2 HIVEP2 HJURP HK2 HLA-C HLTF HMBOX1 HMBS HMGB2 HMGCS1 HNRNPA1 HNRNPA2B1 HNRNPD HNRNPDL HNRNPL HNRNPR HNRNPU HOMER1 HOOK2 HPCAL4 HPF1 HPS1 HRC HRCT1 HS3ST3B1 HSD17B7 HSD3B7 HSDL2 HSP90AA1 HSP90B1 HSPA2 HSPA4L HSPA5 HSPB1 HSPB2 HSPB3 HSPB8 HTATIP2 HTRA3 HYAL1 HYOU1 ID1 ID2 IDH1 IDI1 IER2 IER5 IFI30 IFI35 IFIT1 IFRD1 IGF1R IGF2 IGFBP3 IGFBP4 IGFBP5 IGFBP7 IGFBPL1 IGSF9 IGSF9B IKBKE IKZF4 IL11 IL17RB IL1RAP IL21R IL27RA IL31RA IL33 IL6R ILK INA INHBA INHBE INPP4B INPP5A INSIG1 INSIG2 INSR INSYN1 INTS6L INTS7 IPO11 IQGAP3 IRF1 IRF2BP2 IRF6 IRF7 IRF8 IRF9 IRS2 ISOC1 ITGA1 ITGA2 ITGA9 ITGB1BP2 ITGB6 ITPRIP IVNS1ABP JAK2 JAKMIP3 JARID2 JMJD1C JPH1 JPH2 JUN JUND KANK1 KATNBL1 KBTBD13 KCNA4 KCND1 KCNH2 KCNIP1 KCNIP2 KCNIP4 KCNJ11 KCNJ3 KCNN3 KCNS3 KCTD21 KCTD8 KDM3A KDM4A KDM4B KDM4C KDM7A KEAP1 KHK KIAA0513 KIAA0930 KIAA1755 KIF18B KIF1A KIF20A KIF23 KIF26A KIF2C KIF3B KIF3C KIF4A KIFAP3 KISS1 KISS1R KLF15 KLF5 KLF6 KLF7 KLHDC8B KLHL13 KLHL24 KLHL25 KMO KMT2A KNTC1 KPNA2 KRABD3 KRT18 KRT80 KRTAP5-1 KRTAP5-2 KSR1 KTN1 KY LAMA1 LAMB3 LAMP3 LAP3 LASP1 LATS2 LBH LDB2 LDHA LDHD LDLR LDLRAD4 LEFTY2 LENG8 LETM1 LGALS8 LGI4 LHFPL2 LHFPL6 LIMK2 LIMS1 LIMS2 LIN9 LINGO1 LIX1 LMO2 LMO3 LMO7 LMOD1 LMOD2 LMTK3 LPP LRATD2 LRCH1 LRFN1 LRP2BP LRP8 LRRC10 LRRC17 LRRC20 LRRC26 LRRC32 LRRC39 LRRC41 LRRC45 LRRC49 LRRCC1 LRRFIP1 LRRFIP2 LRRN1 LSMEM2 LSS LTBP2 LUC7L3 LUM LURAP1 LYL1 LYNX1 LZTS1 LZTS3 MAFF MAFG MAFK MAGEF1 MAGI1 MALT1 MANEAL MANF MANSC1 MAP1A MAP2K1 MAP2K3 MAP2K6 MAP3K7 MAP3K9 MAP4 MAP4K3 MAP7D3 MAPK4 MAPRE2 MARK4 MAST1 MAT2A MAX MB21D2 MBP MCAM MCF2L MCL1 MCM10 MCM2 MCM3 MCM4 MCM5 MCM6 MDH1 MECOM MEF2A MELTF MEPCE METAP1 METRNL METTL27 MEX3B MEX3D MFN2 MFSD6 MGP MGST3 MICAL2 MICAL3 MID1 MID1IP1 MIF MIMS1 MITF MIX23 MKNK2 MLEC MLF1 MLIP MMAB MME MMP1 MMS22L MNMIP1 MON1A MOSPD1 MPC1 MPP2 MPPE1 MPV17L2 MRAS MRGPRF MROH5 MRPS12 MSMO1 MSRB3 MSS51 MST1 MST1R MSX2 MT1E MT1X MTA1 MTCL1 MTFP1 MTR MTUS2 MVD MVK MVP MXD4 MXI1 MYADM MYBPC3 MYCN MYEF2 MYH14 MYH7 MYH7B MYH9 MYL12A MYL6 MYO10 MYO18A MYO18B MYO1E MYO7A MYO7B MYOM1 MYOM3 MYORG MYOZ2 MYSM1 NAMPT NAP1L1 NAP1L2 NAT1 NAV2 NAV3 NBEAL2 NCAPH2 NCCRP1 NCDN NCKIPSD NCOA2 NCOA5 NDRG1 NDST2 NEBL NECAB1 NECTIN1 NEFH NEIL3 NEK2 NEK7 NEK8 NES NEXN NF1 NFE2 NFIL3 NFKB2 NGFR NHSL2 NINJ1 NINJ2 NIPAL4 NKD2 NKTR NLGN3 NOMO2 NOP53 NPAS4 NPIPB5 NPLOC4 NPPA NPPB NPTX1 NPTXR NR4A1 NR4A3 NRAP NRBP2 NREP NRK NRP2 NSDHL NSG1 NT5C2 NT5M NTN1 NTN4 NUAK1 NUAK2 NUDT4 NUF2 NUTM2G NXPE3 NXPH2 NYNRIN OGDH OGFRL1 OGT OLFM1 OLFML2A OLR1 OPHN1 OPRL1 OR2W3 ORAI1 ORAI2 ORMDL3 OSBP2 OSBPL3 OTOGL OTUD1 OXSR1 OXTR P2RX1 P2RY1 P2RY2 P3H2 P4HA1 PABIR2 PACSIN1 PAFAH1B3 PAG1 PAK6 PALLD PALS1 PAOX PAQR4 PAQR6 PARP10 PARP12 PARP4 PARP8 PARP9 PARS2 PASK PBXIP1 PC PCBP1 PCBP2 PCBP4 PCDH20 PCDH7 PCDH8 PCDHA9 PCDHB13 PCGF5 PCNA PCNX4 PCYOX1 PCYT1B PCYT2 PDE10A PDE11A PDE4DIP PDE7A PDGFRB PDIA4 PDIA6 PDK1 PDLIM1 PDLIM2 PDLIM3 PDLIM5 PDLIM7 PDRG1 PEAK1 PEBP1 PEG10 PEG3 PELI1 PER1 PER2 PFDN1 PFKFB3 PFKFB4 PFKL PFKP PGM2L1 PGRMC2 PHF20L1 PHF21B PHGDH PHLDA1 PHLDB2 PHYHIP PIAS2 PICALM PIERCE2 PIF1 PIGS PIK3R1 PIK3R3 PIM1 PKHD1L1 PKP2 PLA2G4F PLAGL1 PLAT PLCB2 PLCD1 PLCL1 PLCXD3 PLEKHA4 PLEKHA5 PLEKHA6 PLEKHA7 PLEKHA8 PLEKHB1 PLEKHG4 PLEKHH1 PLEKHO1 PLK1 PLK3 PLN PLOD2 PLPP3 PLPPR4 PLXND1 PM20D2 PMEPA1 PMM1 PNCK PNISR PNMA2 PNMA8B PNPLA3 PODN POFUT4 POGK POLA2 POLD3 POLE2 POLE3 POLR2A POP4 POP5 POP7 POPDC1 POPDC2 POPDC3 PPARD PPARGC1A PPFIA4 PPFIBP1 PPIL1 PPM1K PPM1M PPME1 PPP1R12B PPP1R12C PPP1R13L PPP1R14A PPP1R14C PPP1R15A PPP1R3C PPP1R3E PPP2R3A PPP2R5B PPP3CC PPT1 PRC1 PRDM8 PRDX6 PREP PRIMA1 PRKAA2 PRKAR1A PRKCB PRMT2IP PRODH PROS1 PROSER2 PROX1 PRP4K PRPF39 PRPH2 PRR11 PRR19 PRRT4 PRRX1 PRSS35 PRSS8 PRUNE2 PRXL2B PSAPL1 PSPH PTAR1 PTCD2 PTCHD1 PTER PTGER4 PTGES3L PTGS1 PTGS2 PTHLH PTP4A1 PTPN11 PTPN21 PTPN6 PTPRM PTTG1 PTX3 PWWP3B PXDC1 PXMP4 PXN PXT1 PYCR3 PYGB PYGM QKI QRICH2 R3HDM2 RAB11FIP5 RAB17 RAB21 RAB29 RAB8B RAB9A RAD21 RAI14 RAPGEF2 RAPGEF6 RAPH1 RARA RASA2 RASAL2 RASD1 RASGEF1A RASSF1 RASSF8 RBFOX2 RBL1 RBM20 RBM24 RBM39 RBM5 RBMXL1 RBPJ RBPMS RCAN1 RCAN2 RCN3 REC8 REEP6 RFC2 RFNG RFTN1 RFXAP RGS19 RGS3 RHBDF1 RHBDF2 RIC8B RICTOR RILPL2 RIMKLA RIMKLB RIN3 RINL RIPOR2 RITA1 RLF RMI1 RMI2 RNASEH2A RND2 RND3 RNF115 RNF126 RNF144A RNF144B RNF146 RNF150 RNF19A RNF19B RNF207 RNF43 RNFT2 RNMT RNPC3 ROR1 RORA RPA2 RPE RPGRIP1L RPL11 RPL12 RPL13A RPL14 RPL18 RPL22 RPL23 RPL27A RPL29 RPL30 RPL31 RPL34 RPL35A RPL36 RPL37 RPL37A RPL5 RPL9 RPP25 RPS14 RPS15A RPS23 RPS27 RPS3A RPS4Y1 RPS6KA1 RRAD RRM1 RSRC2 RSRP1 RTN4RL1 RUSC1 RUSC2 RWDD1 S100A4 S1PR1 S1PR3 SAA2 SAC3D1 SACK1C SAMD4A SAMHD1 SAP30 SAPCD2 SARDH SAXO6 SBDS SBF2 SBK1 SCD SCN4A SCN5A SCTR SDC1 SDC4 SDF2L1 SDK2 SEC31B SEC61G SEL1L SELENBP1 SEMA3D SEMA3G SEMA4B SEMA4D SEMA4F SEMA5B SEMA6A SEMA6B SEMA6D SEPHS2 SERINC4 SERPINB9 SERPINE1 SERPINE2 SESN3 SETD1B SFRP5 SGCB SGK1 SH3BGR SH3BGRL SH3BGRL2 SH3GL3 SH3RF2 SH3TC2 SHD SHISA2 SHISA3 SHKBP1 SHMT1 SHROOM3 SHTN1 SINHCAF SIPA1 SIPA1L2 SLC12A4 SLC13A3 SLC16A1 SLC16A12 SLC16A14 SLC16A3 SLC1A3 SLC1A4 SLC20A2 SLC22A17 SLC22A23 SLC24A3 SLC24A5 SLC25A27 SLC25A29 SLC25A36 SLC25A4 SLC27A4 SLC27A6 SLC2A1 SLC2A3 SLC2A4 SLC30A1 SLC30A2 SLC35E4 SLC39A10 SLC39A13 SLC39A4 SLC40A1 SLC44A5 SLC45A4 SLC4A8 SLC67A1 SLC6A20 SLC6A4 SLC6A8 SLC6A9 SLC7A14 SLC8A1 SLC8A2 SLC8B1 SLC9A1 SLIT2 SLMAP SLX4 SMAD6 SMIM3 SMNDC1 SMTNL2 SMURF2 SMYD1 SNAP25 SNAPC3 SNPH SNRNP70 SNX24 SNX8 SOCS1 SOD3 SORBS1 SORBS2 SORCS3 SORD SORT1 SP2 SP6 SPAG4 SPAG9 SPATA4 SPHKAP SPON1 SPR SPRED2 SPRY1 SPRY2 SPRY4 SPSB4 SPTBN1 SPTBN2 SRF SRGAP3 SRL SRMS SRP14 SRRM1 SRRM2 SRSF5 SRSF7 SRXN1 SSBP3 SSPN ST3GAL6 ST8SIA2 STAR STARD13 STARD4 STARD9 STAT4 STAU1 STBD1 STC1 STC2 STEAP3 STIM2 STK38L STK39 STOM STOX1 STOX2 STRIP2 STRN STUM STX1B STXBP2 SUFU SULF2 SULT1E1 SULT4A1 SUN1 SUOX SV2A SV2C SVIL SYNDIG1 SYNE1 SYNPO2L SYT2 SYTL2 TACC3 TACR1 TAFA4 TANC1 TBC1D4 TBCA TBCK TCAP TCERG1 TCERG1L TCF20 TCF7 TDRKH TEAD3 TEAD4 TECPR1 TECPR2 TECR TECRL TECTA TENM4 TENT4A TET1 TFB1M TGFB1I1 TGFBR3 THBD THBS1 THEM6 TIAM2 TIGAR TIGD2 TIMELESS TINAGL1 TIPIN TLCD1 TLCD2 TLCD3A TLE3 TM4SF1 TM7SF2 TMC6 TMC7 TMED4 TMEM132A TMEM134 TMEM14A TMEM158 TMEM176A TMEM176B TMEM178A TMEM179 TMEM184A TMEM220 TMEM229B TMEM255A TMEM38A TMEM47 TMEM50B TMEM65 TMEM67 TMEM70 TMEM71 TMEM72 TMEM97 TMOD2 TMPRSS13 TMT1A TNC TNFRSF11B TNFRSF12A TNFRSF19 TNIP1 TNK2 TNMD TNNC1 TNNT2 TOMM20 TONSL TOP2A TOR3A TOX TPD52 TPI1 TPM2 TPMT TPST1 TPX2 TRAF3 TRAF4 TRAF5 TRAF6 TRAM1L1 TRDN TRERF1 TREX1 TRIB1 TRIB2 TRIM14 TRIM45 TRIM52 TRIM55 TRIM58 TRIM63 TRIM68 TRIM9 TRIT1 TRMU TROAP TRPM4 TRPV1 TRPV2 TRUB2 TSC22D1 TSHZ1 TSPAN10 TSPAN15 TSPAN2 TSPYL2 TSSK2 TSSK6 TTLL12 TTN TTPAL TUBB3 TUBB4A TUBB8 TUBE1 TULP2 TUNAR TXLNB TXNIP TXNRD1 TYRO3 UAP1L1 UBA7 UBALD2 UBE2C UBE2H UBE2L6 UBE2S UBN1 UBR7 UCK1 UCK2 UCKL1 UCP2 UEVLD UGCG UGGT1 UGP2 UHRF1 UMAD1 UNC13A UNC13D UNC5C UNCX UNG USP18 USP2 USP28 USP35 USP53 VAMP5 VCL VEGFA VGLL3 VIPR2 VLDLR VPS33A VWA5A WASF3 WDHD1 WDR31 WDR43 WDR45B WDR73 WDR76 WEE1 WIPF3 WNT2 WNT6 WRNIP1 WSB1 WTIP WWC2 WWP2 XIRP1 XPO4 XPR1 YIPF1 YPEL2 ZBTB20 ZBTB38 ZC3HAV1 ZCCHC8 ZDBF2 ZFC3H1 ZFHX2 ZFP36 ZFP36L1 ZFP69 ZFTA ZFYVE26 ZMIZ2 ZNF12 ZNF154 ZNF160 ZNF180 ZNF207 ZNF292 ZNF337 ZNF385A ZNF395 ZNF470 ZNF503 ZNF555 ZNF608 ZNF614 ZNF667 ZNF703 ZNF710 ZNF718 ZNF765 ZNF786 ZNG1E ZSCAN5A ZSWIM5 ZWINT ZYX
Column: Table2.xlsx-GFPvsS_day32-genes
Caption: Click here for additional data file

Genes (2018): A2M A4GALT AACS AADAC AASS ABAT ABCA1 ABCA3 ABCB4 ABCB9 ABCC10 ABCC5 ABHD14A ABHD8 ABITRAM ABLIM1 ABRA ABTB2 ACACA ACAD8 ACAT1 ACAT2 ACKR3 ACOT7 ACOT9 ACOX2 ACP3 ACSL1 ACTA2 ACTB ACTC1 ACTG1 ACTL8 ACTN2 ACTN4 ADAM19 ADAM23 ADAM32 ADAMTS14 ADAMTS16 ADAMTS19 ADAMTS20 ADAMTS5 ADAMTSL5 ADCY6 ADCY7 ADCY8 ADD3 ADGRF4 ADORA1 ADPRHL1 AFAP1L1 AFF4 AFG3L2 AFP AGL AGPAT5 AGRN AGT AGTR1 AIFM2 AJUBA AK2 AK4 AK7 AKAP13 AKAP6 AKAP8L ALAD ALDH5A1 ALDOA ALDOC ALG12 ALKBH5 ALPK2 ALPK3 ALS2 AMDHD2 AMIGO3 AMOTL2 AMPH AMY2B ANGPTL4 ANKRD1 ANKRD12 ANKRD33B ANKRD37 ANKZF1 ANLN ANO5 ANO6 ANP32E ANXA3 AP1B1 AP1S3 AP5S1 APCDD1 APELA APIP APLN APLNR APOBEC3B APOBEC3F APOBEC3G AQP3 ARAP3 ARFGAP1 ARFGEF3 ARG2 ARHGAP11A ARHGAP21 ARHGAP23 ARHGAP31 ARHGAP32 ARHGAP45 ARHGEF17 ARHGEF7 ARID5A ARID5B ARL2BP ARL4C ARL4D ARL6IP1 ARLN ARPC1B ARRDC2 ARRDC4 ARSJ ARVCF ASAP1 ASB2 ASF1B ASPM ASPN ASRGL1 ATAD3C ATF3 ATF7IP ATP10A ATP13A2 ATP13A3 ATP1B2 ATP1B3 ATP2A3 ATP2B1 ATP2B4 ATP6V0E2 ATP7B ATP8A1 ATP8B1 ATXN2 ATXN2L AUH AURKA AURKB AUTS2 AVIL AZIN1 B3GLCT B3GNT2 B4GALNT3 BACH1 BACH2 BAG3 BAIAP3 BAZ1B BBS4 BBS9 BCDIN3D BCHE BCKDHA BCL2L11 BCL6 BCR BDNF BEGAIN BEND3 BEND5 BHLHE40 BHLHE41 BICDL1 BIRC5 BLM BMP10 BMP7 BMPER BNIP3 BNIP3L BPGM BRCA1 BRCA2 BRF2 BRIP1 BRME1 BRMS1 BRMS1L BRPF3 BRSK1 BRWD1 BTG1 BTN2A2 BTN3A1 BTN3A2 BUB1 BUB1B BZW2 C10orf71 C11orf42 C11orf96 C19orf67 C1GALT1C1 C1QL1 C1RL C1orf105 C1orf198 C1orf21 C2orf72 C5 C8orf48 C8orf58 CABLES2 CACFD1 CACNA2D2 CACNB1 CALD1 CALHM2 CALR CAMK2D CAMKK1 CAP2 CAPN12 CASP1 CASP6 CASZ1 CAV2 CAVIN1 CAVIN3 CAVIN4 CBR1 CBX6 CC2D2A CCBE1 CCDC137 CCDC141 CCDC142 CCDC157 CCDC167 CCDC28B CCDC50 CCDC51 CCDC69 CCDC71 CCDC87 CCDC88B CCL2 CCN1 CCN2 CCN4 CCNA2 CCNB1 CCNB1IP1 CCNB2 CCND2 CCNE1 CCNE2 CCNG2 CCNI CCNT2 CCNY CCSAP CD244 CD2AP CD36 CD44 CD47 CD81 CD82 CD9 CDC14B CDC20 CDC25A CDC25B CDC42BPG CDC42EP3 CDC42SE1 CDC45 CDC6 CDC7 CDCA3 CDCA4 CDCA7 CDCA7L CDCA8 CDH2 CDH8 CDHR5 CDK1 CDK5 CDKN1B CDKN1C CDT1 CEBPD CECR2 CELF1 CELSR2 CEMIP CEND1 CENPA CENPE CENPF CENPH CENPU CEP120 CEP164 CEP170 CEP19 CEP250 CEP44 CEP95 CERS6 CES2 CFAP157 CFAP263 CFAP44 CFAP96 CFC1 CFL2 CGNL1 CGREF1 CHAF1A CHAF1B CHDH CHEK1 CHKA CHMP4C CHRNA7 CHST1 CHST10 CHST6 CHURC1 CIART CILP CIT CITED2 CKAP2L CKB CKM CKS2 CLDN19 CLDN9 CLGN CLK1 CLK3 CLK4 CLN3 CLSPN CLSTN2 CLU CMC2 CMPK2 CMTM5 CMYA5 CNKSR3 CNN1 CNN2 CNOT11 COL21A1 COL5A3 COL6A6 COLQ COQ2 COQ8A CORO2B COX19 COX20 COX6A2 COX7A1 COXFA4L2 CPEB1 CPEB2 CPEB4 CPNE1 CPNE3 CPNE5 CPT1A CPT1C CREB3L2 CREB3L4 CREB5 CREBRF CRELD1 CRELD2 CRIM1 CRLF3 CROT CRTC1 CRY1 CRY2 CRYBG3 CRYGD CRYZ CSF1 CSGALNACT2 CSMD1 CSNK1G3 CSRNP3 CSRP1 CSRP3 CTIF CTNNA1 CTNNA3 CTSV CTSZ CX3CR1 CXCL8 CXXC4 CYB561 CYB561A3 CYB561D1 CYB561D2 CYB5A CYB5R5 CYFIP2 CYP1B1 CYP2J2 CYP4V2 CYREN CYSLTR1 DAAM1 DAGLA DAND5 DAPK3 DARS1 DBI DCBLD2 DCLK1 DCPH1 DCTPP1 DCUN1D2 DDAH1 DDHD2 DDIAS DDN DDX11 DDX17 DDX3Y DDX41 DDX60 DENND3 DENND4B DENND5A DEPDC1 DEPDC5 DERL3 DGKH DHCR24 DHCR7 DHFR DHRS7B DHX15 DHX37 DIAPH3 DLC1 DLGAP4 DLGAP5 DLK1 DLK2 DMD DNAAF3 DNAAF9 DNAH11 DNAJA4 DNAJB11 DNAJB2 DNAJB5 DNAJC25 DNAJC3 DNASE2 DNM1 DNMT1 DOK4 DOK7 DOLK DOP1A DOP1B DPP3 DPP9 DPY19L2 DPYSL4 DSC3 DSN1 DST DTL DTNA DTX3L DUSP1 DUSP10 DUSP16 DUSP23 DUSP3 DUSP4 DUSP5 DUSP6 DUSP8 DYNC1I1 DYNC2I1 DYNC2I2 DYNLL1 DYNLL2 E2F1 E2F2 EBP ECT2 EDN1 EEA1 EEF1A2 EEIG1 EFCAB11 EFR3B EGFR EGLN1 EGLN3 EGR1 EGR2 EGR3 EHD4 EIF1 EIF2AK3 EIPR1 ELP2 ENO1 ENO2 ENPEP ENTPD1 ENTPD6 ENTPD7 ENTREP1 EPDR1 EPHA2 EPHB2 EPHB6 EPHX4 EPM2AIP1 EPN3 EPOP EPPK1 EPS15 EPS8L1 ERAP2 ERF ERG28 ERO1A ERRFI1 ESM1 ESPL1 ESYT2 ETNPPL ETV1 ETV5 EVA1B EXO1 EXO5 EXOC3L4 EXOC6B EXT1 FAAP24 FADS1 FADS2 FAM110C FAM111B FAM153A FAM162A FAM167A FAM178B FAM193B FAM216A FAM217B FAM219A FAM222A FAM241B FAM43A FAM50B FAM53B FAM81A FANCG FANCI FANCL FAP FAR1 FASN FASTKD5 FAT1 FBN2 FBXL13 FBXL18 FBXL4 FBXO2 FBXO44 FBXW9 FCHSD2 FDFT1 FDPS FDX2 FDXR FECH FEM1B FEM1C FEN1 FES FGB FGD6 FGF11 FGF12 FGF18 FGF5 FGFR1 FGFR1OP2 FHIP1A FHL1 FHL2 FHOD3 FIBCD1 FIG4 FIGN FIGNL1 FILIP1 FLI1 FLNA FLNB FLNC FLT1 FLVCR1 FLYWCH2 FN1 FN3KRP FNBP4 FNDC5 FNIP1 FOS FOSB FOSL2 FOXF1 FOXJ3 FOXK1 FOXRED2 FRMD3 FRMD4B FRZB FSD1 FSD2 FSTL3 FURIN FUS FUT8 FXR1 FXYD1 FZD7 G0S2 G2E3 GAB1 GABRA4 GABRE GADD45A GAL3ST1 GAL3ST4 GALK1 GALM GALNT12 GALNT18 GALNT6 GAN GAP43 GARRE1 GAS2L1 GAS2L3 GATA6 GBA1 GBE1 GBP2 GBP4 GCNT2 GCOM1 GDE1 GDF11 GDF2 GDF6 GDI1 GDPD2 GDPD5 GEM GET3 GFAP GFRA2 GINS1 GINS2 GINS3 GINS4 GJA5 GJD3 GLIPR2 GLIS2 GLRX GLS GMNN GMPPB GNAL GNG2 GNS GOLGA2 GOLGA8A GOLGA8B GOLIM4 GOLPH3L GORAB GPAM GPC3 GPER1 GPI GPM6B GPR17 GPR176 GPR3 GPRIN3 GPX3 GRAMD1A GRAMD1B GRK3 GRM2 GSDMB GSTZ1 GTF3C6 GTPBP2 GTSE1 GUCA1A GYG1 GYS1 H2AC25 H2BC21 HABP2 HAMP HAND1 HAND2 HAS2 HAUS5 HAUS8 HBEGF HDAC5 HDAC7 HDAC9 HEATR3 HEATR5B HECA HECW2 HELLS HELZ HENMT1 HERPUD1 HES6 HEXD HEXIM1 HIC1 HILPDA HINT2 HIPK3 HIVEP2 HIVEP3 HJURP HK2 HLA-C HMBOX1 HMBS HMGB2 HMGCS1 HMGN5 HMOX1 HNMT HNRNPDL HNRNPL HNRNPLL HNRNPM HNRNPU HOGA1 HOMER1 HOOK2 HPCAL4 HPF1 HRC HRH2 HRK HS3ST3B1 HSD3B2 HSD3B7 HSDL2 HSF1 HSP90AA1 HSP90B1 HSPA2 HSPA5 HSPB1 HSPB2 HSPB3 HSPB7 HSPB8 HTR3A HYAL1 HYOU1 ICAM5 ID1 ID2 IDH1 IDH3A IDI1 IER2 IER5 IER5L IFI35 IFIT1 IFRD1 IFT80 IGF1R IGFBP3 IGFBP5 IGFBP7 IGFBPL1 IGSF9 IGSF9B IKBKE IKZF4 IL11 IL17RB IL1RAP IL31RA IL32 IL6R ILK INHBA INPP4B INPP5A INSIG1 INSIG2 INSR INTS7 IPMK IPO13 IQCE IQGAP3 IRF2BP2 IRF6 IRF7 IRF9 IRS2 ISOC1 IST1 ITGA1 ITGB6 ITPRIP IVNS1ABP JADE1 JAK2 JAKMIP3 JAML JARID2 JMJD1C JMY JPH1 JPH2 JUN JUNB JUND KANK1 KATNBL1 KBTBD13 KCNA4 KCNA6 KCNAB2 KCNE4 KCNH2 KCNIP1 KCNIP2 KCNJ11 KCNJ4 KCNJ8 KCNMB1 KCNN3 KCTD21 KDM3A KDM4A KDM4B KDM4D KDM5B KDM6B KDM7A KDSR KEAP1 KEL KHK KIAA0513 KIAA0930 KIAA1958 KIDINS220 KIF11 KIF14 KIF15 KIF18A KIF18B KIF20A KIF23 KIF24 KIF26A KIF2C KIF3C KIF4A KIFAP3 KISS1 KISS1R KIT KLF15 KLF5 KLF6 KLF9 KLHL13 KLHL24 KMO KMT2A KMT5C KNSTRN KNTC1 KPNA2 KRABD3 KRT18 KRT80 KRTAP5-1 KRTAP5-2 KSR1 KY LACTB2 LAMA1 LAMB3 LASP1 LATS2 LAYN LBH LCAT LCMT2 LDB2 LDHA LEFTY2 LENG8 LGALS1 LGALS3 LGALS8 LGALSL LGR4 LHFPL2 LIG1 LIMD1 LIMS1 LIMS2 LIN7C LIN9 LIX1 LMO2 LMO7 LMOD1 LMOD2 LMOD3 LMTK3 LNPK LONRF1 LOX LOXL1 LPP LRATD2 LRCH1 LRFN1 LRP2BP LRP8 LRRC17 LRRC23 LRRC39 LRRC41 LRRC45 LRRC55 LRRC7 LRRCC1 LRRFIP1 LRRFIP2 LSMEM2 LSS LTBP2 LTK LUC7L3 LURAP1 LYL1 LYNX1 LYRM2 LZTS1 LZTS3 MACF1 MAFF MAFG MAFK MAGI1 MALT1 MANBA MANF MANSC1 MAOB MAP10 MAP1A MAP2K1 MAP2K3 MAP2K6 MAP3K9 MAP4 MAP4K3 MAP6D1 MAP7D3 MAPK7 MAPK8IP1 MAPRE2 MARK4 MASP1 MAST1 MAT2A MAX MB21D2 MBNL1 MBP MC1R MCAM MCF2L MCL1 MCM10 MCM2 MCM3 MCM4 MCM5 MCM6 MCM7 MCOLN1 MDFIC MECOM MED30 MEF2A MELTF MEPCE METAP1 METRNL METTL25 MEX3B MEX3D MFAP3L MFN2 MGP MGST3 MICAL2 MICAL3 MID1 MID1IP1 MIDN MIF MIIP MIMS2 MIS18BP1 MITF MKI67 MKNK1 MKRN2 MLF1 MMAB MME MMEL1 MMP1 MMS22L MNMIP1 MON1A MORN1 MOSPD1 MPC1 MPP2 MPPE1 MPV17L2 MRAS MREG MROH5 MRPS28 MSH2 MSMO1 MSS51 MT1E MT1F MT1X MTA2 MTBP MTCL1 MTERF1 MTF2 MTFP1 MTHFD1L MTR MVD MVK MXD4 MXI1 MYADM MYBL2 MYBPC3 MYC MYCN MYD88 MYEF2 MYH14 MYH6 MYH7 MYH7B MYH9 MYL12A MYL6 MYL7 MYMK MYO10 MYO18A MYO18B MYO1C MYO1E MYOF MYOM1 MYOM2 MYORG MYOZ2 MYSM1 N4BP3 NAGPA NAMPT NAP1L1 NASP NAT1 NAV3 NBEAL2 NCAPD2 NCAPG NCAPH NCCRP1 NCKIPSD NCOA5 NDE1 NDNF NDOR1 NDRG1 NDUFC2 NEBL NECTIN1 NEFH NEK2 NEK7 NEMP1 NES NEURL1B NEXN NF1 NFE2 NFIL3 NFKB2 NGFR NHLRC2 NINJ2 NIPAL4 NKD2 NKTR NLGN3 NLRC5 NMD3 NMRAL1 NMT2 NOTCH2 NPAS4 NPEPPS NPHP1 NPPA NPPB NPR3 NPTX1 NPTXR NR4A1 NR4A3 NRAP NREP NRK NRP2 NRXN3 NSDHL NSG1 NT5C2 NTHL1 NTN1 NTN4 NUAK1 NUDT15 NUDT4 NUF2 NXPE3 NXPH2 NYNRIN OARD1 OGFRL1 OIT3 OLFM1 OLR1 ONECUT1 OPHN1 OPN3 OPRL1 OR2W3 ORC1 OSBP2 OSBPL2 OSBPL3 OTUD1 OXSR1 P2RX1 P2RY2 P3H2 P4HA1 PABIR2 PACS1 PACSIN1 PAF1 PAFAH1B3 PAG1 PAIP2B PAK6 PALLD PALM2AKAP2 PALM3 PALS1 PAOX PAQR4 PARP10 PARP12 PARP14 PARP8 PARP9 PASK PATJ PAXBP1 PBDC1 PBXIP1 PC PCBP1 PCBP2 PCDH20 PCDH7 PCDH8 PCDHA4 PCDHA9 PCDHAC2 PCDHGC5 PCED1B PCGF5 PCK2 PCNA PCYT1B PCYT2 PDE10A PDE11A PDE1C PDE4D PDE4DIP PDE7A PDE8A PDGFD PDGFRB PDIA4 PDIA6 PDK1 PDLIM1 PDLIM5 PDRG1 PEAK1 PEG10 PEG3 PELI1 PELO PER1 PER2 PFKFB3 PFKFB4 PFKL PFKP PGM1 PGM2L1 PGRMC2 PHACTR1 PHC3 PHF1 PHF20L1 PHF21B PHGDH PHLDA1 PHLDB2 PHTF1 PHYHIP PI4K2B PIAS2 PICALM PID1 PIF1 PIK3C2B PIK3R1 PIK3R3 PIM1 PIM3 PIMREG PIN4 PINK1 PJA2 PKD1 PKHD1L1 PKIB PKMYT1 PKP2 PLA2G4F PLAGL1 PLAT PLCB2 PLCD1 PLCL1 PLCXD3 PLEC PLEKHA2 PLEKHA5 PLEKHA6 PLEKHA7 PLEKHA8 PLEKHB1 PLEKHG1 PLEKHG4 PLEKHO1 PLK1 PLK3 PLN PLOD1 PLOD2 PLPP3 PLPP7 PLPPR4 PLSCR4 PLXNA1 PLXND1 PM20D2 PMEPA1 PMVK PNCK PNISR PNMA2 PNMA8B PNP PNPO PODXL POF1B POFUT4 POGK POLA2 POLD3 POLE2 POLE3 POMGNT2 POP4 POP5 POP7 POPDC1 POPDC2 POPDC3 PPARD PPARGC1A PPDPF PPFIA4 PPFIBP1 PPIL1 PPM1K PPME1 PPP1CB PPP1R12B PPP1R13L PPP1R14A PPP1R14C PPP1R15A PPP1R3C PPP1R7 PPP2R3A PPP2R5B PPP3CC PPT1 PRC1 PRDM15 PRDM8 PRDX1 PREP PRIMA1 PRKAA2 PRKAR1A PRKCB PRKCQ PRKCZ PRMT2IP PRMT6 PROSER2 PROX1 PRP4K PRR11 PRR13 PRR19 PRR7 PRRT4 PRRX1 PRSS35 PRSS53 PRSS8 PRUNE2 PRXL2B PSAPL1 PSMA3 PSMC5 PSMD1 PSMD11 PSMD9 PSPH PSRC1 PTAR1 PTCHD1 PTER PTGDS PTGER4 PTGES3L PTGS1 PTGS2 PTP4A1 PTPN11 PTPN14 PTPN21 PTPN6 PTPRM PTTG1 PTX3 PWWP3B PXDC1 PXMP4 PXN PYCR3 PYGB PYGM QKI QRICH2 R3HDM2 RAB11FIP5 RAB17 RAB21 RAB26 RAB27A RAB3A RAB40A RACGAP1 RAD21 RAD52 RAG1 RAI14 RAP1GAP RAPGEF2 RAPGEF6 RARA RASA2 RASAL2 RASD1 RASGEF1A RASSF1 RBAK RBFOX2 RBL1 RBM20 RBM24 RBM33 RBM44 RBM47 RBM4B RBM5 RBMXL1 RBPJ RBPMS RCAN1 RCAN2 RCSD1 RDH13 REC8 RECQL4 REEP6 RELB REXO4 RFC2 RFC3 RFC4 RFC5 RFTN1 RFX5 RFXAP RGN RHBDF1 RHBDF2 RHOBTB3 RHPN1 RICTOR RILPL2 RIMKLA RIMKLB RINL RIOK3 RIPOR2 RITA1 RLF RMI2 RNASEH2A RND2 RND3 RNF115 RNF126 RNF144A RNF150 RNF19A RNF38 RNFT2 RNMT RO60 ROGDI ROR1 RORA RPA2 RPE RPP25 RPUSD1 RRAD RRM1 RSRC2 RSRP1 RTL9 RTN4RL1 RUSC2 RUVBL1 S100A16 S100A4 S100A6 S1PR1 S1PR2 S1PR5 SAA2 SAC3D1 SACK1C SACK1D SACK1H SAMD15 SAMD4A SAMHD1 SAMTOR SAP30 SAPCD2 SARDH SASH1 SAXO4 SAXO6 SBF2 SCAI SCAPER SCN4A SCN5A SDC1 SDC4 SDF2L1 SDHAF2 SEC61G SECISBP2L SELENBP1 SEMA3G SEMA4B SEMA4D SEMA5B SEPHS2 SERINC4 SERPINA1 SERPINB9 SERPINE1 SESN2 SESN3 SESTD1 SETD1B SETD5 SFRP1 SFRP5 SFXN5 SGCB SGCD SGK3 SH3BGRL2 SH3TC2 SHISA2 SHISA3 SHKBP1 SHMT1 SHROOM3 SHTN1 SIK1 SIK2 SIK3 SINHCAF SIPA1L2 SIRT7 SLC12A4 SLC13A3 SLC16A1 SLC16A12 SLC16A3 SLC19A2 SLC1A1 SLC1A3 SLC1A4 SLC20A2 SLC22A17 SLC22A23 SLC24A5 SLC25A10 SLC25A27 SLC25A29 SLC25A36 SLC25A4 SLC27A4 SLC27A6 SLC28A3 SLC2A1 SLC2A3 SLC2A4 SLC30A1 SLC35E4 SLC38A7 SLC39A10 SLC39A3 SLC40A1 SLC43A2 SLC44A5 SLC45A3 SLC46A3 SLC6A4 SLC6A8 SLC6A9 SLC7A11 SLC7A2 SLC8A1 SLC8A3 SLC8B1 SLC9A1 SLC9A8 SLIT2 SLITRK5 SLMAP SMAD6 SMAD9 SMAP1 SMC1B SMIM3 SMNDC1 SMPDL3B SMTN SMUG1 SMYD1 SNAP25 SNAP29 SNAPC3 SNF8 SNPH SNRNP25 SNX24 SORBS1 SORBS2 SORCS3 SORD SORT1 SOX11 SP6 SPAG4 SPAG9 SPEG SPHK1 SPHKAP SPON1 SPR SPRED1 SPRED2 SPRY1 SPRY2 SPRY4 SPSB4 SPTBN1 SPTBN2 SRF SRL SRRM1 SRRM2 SRSF7 SSBP3 SSPN SSR3 ST3GAL6 ST8SIA2 STAC2 STAG3 STAR STARD4 STARD9 STAT4 STAU1 STBD1 STC1 STC2 STIM2 STK38L STK39 STOM STOX1 STOX2 STPG3 STRIP2 STRN STUM STX11 STX1B STXBP2 SULF2 SULT1A1 SULT1E1 SULT4A1 SUN1 SUN2 SUOX SUPT3H SV2C SVBP SVIL SWI5 SYDE2 SYNDIG1 SYNE1 SYNJ2 SYNPO2L SYTL2 TACC2 TACC3 TANC1 TANGO6 TBC1D4 TBC1D8 TBC1D9 TBCK TBL1XR1 TBX2 TCAP TCERG1 TCERG1L TCF7 TCP11L2 TDRKH TEAD1 TEAD3 TEAD4 TECPR2 TECR TECTA TEDC1 TEK TENM1 TENM4 TENT4A TET1 TEX261 TFDP1 TGFB1I1 THAP10 THBD THBS1 THBS4 THEM6 THOP1 THSD4 TIAM2 TIGAR TIMELESS TIMM8B TIPARP TIPIN TLCD1 TLCD2 TLCD3A TLCD4 TLR3 TM4SF1 TM7SF2 TMC6 TMC7 TMCC2 TMEM100 TMEM106A TMEM109 TMEM140 TMEM14A TMEM158 TMEM176A TMEM176B TMEM178A TMEM179 TMEM184A TMEM218 TMEM47 TMEM65 TMEM71 TMEM74B TMEM97 TMF1 TMOD2 TMPRSS13 TMT1A TMT1B TNC TNFRSF10D TNFRSF11B TNFRSF12A TNFRSF19 TNIK TNIP1 TNK2 TOM1L2 TOMM20 TONSL TOP1MT TOP2A TOR3A TOX TP53I3 TPBG TPD52 TPM2 TPMT TPX2 TRAF3 TRAF6 TRERF1 TREX1 TRHDE TRIAP1 TRIB1 TRIB2 TRIL TRIM24 TRIM45 TRIM55 TRIM58 TRIM59 TRIM63 TRIM9 TRIO TRIT1 TRMT61B TRMT9B TRMU TROAP TRPM4 TRPV1 TRUB2 TSC22D1 TSC22D2 TSLIG1 TSLP TSNAXIP1 TSPAN10 TSPAN15 TSPAN2 TTC13 TTC17 TTC5 TTK TTN TUBB3 TUBB4A TUBB4B TUBE1 TULP2 TUNAR TXNIP TXNL4B UAP1L1 UBA6 UBA7 UBALD2 UBASH3B UBE2C UBE2H UBE2L6 UBE2S UBN1 UBN2 UBTF UCHL1 UCK1 UCK2 UCP2 UCP3 UEVLD UGCG UGGT1 UGP2 UHRF1 UMAD1 UNC13A UNC45B UNC5C UNG USF1 USP18 USP28 USP3 USP53 USP9Y VAMP8 VASN VCAM1 VCL VDAC2 VEGFA VEGFB VGLL3 VIPR2 VLDLR VPS33A VPS35 VPS8 VPS9D1 VRK1 VWA5A VWC2 WASF3 WDHD1 WDR45B WDR76 WDR81 WEE1 WIPF3 WNT2 WRNIP1 WSB1 WTIP WWC2 WWP2 XIRP1 XIRP2 XPO4 XPR1 XRCC2 XRN1 YARS1 YBEY YBX3 YIPF1 YPEL2 ZBED6 ZBTB24 ZC2HC1C ZC3HAV1 ZC3HAV1L ZDBF2 ZDHHC12 ZDHHC13 ZEB1 ZFC3H1 ZFHX2 ZFP36 ZFP36L1 ZFP36L2 ZFTA ZHX3 ZMIZ2 ZNF107 ZNF117 ZNF12 ZNF160 ZNF174 ZNF180 ZNF207 ZNF256 ZNF284 ZNF287 ZNF292 ZNF296 ZNF367 ZNF385A ZNF395 ZNF451 ZNF503 ZNF555 ZNF563 ZNF587 ZNF594 ZNF605 ZNF608 ZNF622 ZNF654 ZNF667 ZNF765 ZNF784 ZSCAN5A ZSWIM5 ZSWIM9 ZWINT ZYX
Column: Table2.xlsx-GFPvs9B_day32-genes
Caption: Click here for additional data file

Paper: PMC9994814
